Source: Rummagene, which extracts columns of genes from supplementary tables. Genes are given as human symbols even where the study used another organism, and not in the table's order.

Genes (2046): ABCA13, ABCC3, ABCC8, ABCG2, ABHD6, ABTB2, ABTB3, ACAD8, ACAP1, ACAT1, ACBD7, ACKR4, ACOT11, ACOT7, ACP5, ACSF2, ACSL5, ACSM5, ACSM6, ACTA1, ACTBL2, ACTN1, ADA2, ADAM12, ADAM19, ADAM23, ADAM8, ADAMDEC1, ADAMTS14, ADAMTS17, ADAMTS8, ADAMTSL1, ADAMTSL5, ADCY1, ADCY7, ADCY8, ADGRD1, ADGRE2, ADGRG2, ADGRG3, ADIG, ADM, ADM2, ADORA3, ADRA2A, ADRA2B, ADRB2, ADRB3, AEBP1, AFF2, AGMAT, AGTR1, AHNAK2, AHR, AIF1, AIM2, AK4, AKAP19, AKAP3, AKNA, AKR1B15, ALDH1A1, ALDH1A2, ALDH1A3, ALDH1L1, ALDH3B1, ALDH4A1, ALK, ALOX5, ALOX5AP, ALPG, ALPK2, ALPL, AMIGO2, AMPH, ANG, ANGPT4, ANK1, ANKH, ANKRD18A, ANKRD22, ANKRD35, ANO2, ANO3, ANPEP, ANTXRL, ANXA1, ANXA2, ANXA2R, AOAH, APBB1IP, APCDD1L, APOBEC3G, APOBEC3H, APOBR, APOC1, APOE, APOL1, APOL2, APOL4, APOL5, AQP3, AQP7, AQP9, AREG, ARG2, ARHGAP19, ARHGAP24, ARHGAP30, ARHGAP4, ARHGAP45, ARHGAP9, ARHGEF26, ARHGEF28, ARHGEF38, ARL11, ARL4C, ARMCX3, ARMCX6, ARRB2, ARRDC2, ARSF, ARSI, ARSJ, ARSL, ASF1B, ASGR2, ASIC3, ASPA, ASPDH, ASPHD1, ASPHD2, ASPM, ASPN, ASRGL1, ATF3, ATIC, ATP10A, ATP4A, ATP6V0E2, ATP8B4, ATRNL1, AURKB, AURKC, AXL, AZU1, B2M, B3GNT3, B3GNT8, B4GALT6, BACH2, BAIAP3, BASP1, BATF, BATF3, BCAS4, BCAT1, BCKDHB, BCL11B, BCL2A1, BCL2L14, BCL3, BEAN1, BEGAIN, BEND4, BEND6, BFSP1, BGN, BHLHE22, BHLHE40, BHLHE41, BHMT2, BICC1, BID, BIN2, BIRC3, BIRC5, BIRC7, BMAL1, BMAL2, BMERB1, BMPR1B, BNC1, BNIPL, BRCA1, BRCA2, BRINP1, BRME1, BTG2, BTK, BTLA, BTN2A2, BTN3A2, BTNL8, BTNL9, BUB1, C10orf67, C14orf132, C16orf54, C16orf89, C1QA, C1QB, C1QC, C1QL1, C1QL2, C1R, C1S, C1orf116, C1orf162, C1orf53, C1orf54, C2, C2CD4A, C2CD4B, C2orf66, C3, C3AR1, C3orf80, C5AR1, C5AR2, C7, C8orf76, C9orf50, CA11, CA12, CA14, CA4, CA5A, CA7, CABP7, CACNA2D2, CACNB4, CACNG4, CADM1, CADPS, CALB2, CALCB, CALHM6, CAMK1G, CAMK2N1, CAMK4, CARD11, CARD16, CARD9, CARMIL2, CASP1, CASP12, CASS4, CASTOR2, CATSPER1, CBLN1, CBLN4, CCDC136, CCDC148, CCDC178, CCDC88B, CCDC88C, CCDC89, CCDC9B, CCL13, CCL17, CCL18, CCL19, CCL2, CCL20, CCL22, CCL3L1, CCL4, CCL4L2, CCL5, CCL8, CCM2, CCN4, CCNA1, CCNB2, CCNI2, CCR1, CCR2, CCR4, CCR5, CCR7, CCR8, CCSAP, CD101, CD109, CD14, CD163, CD163L1, CD164L2, CD177, CD180, CD19, CD1A, CD1B, CD1C, CD1E, CD2, CD200R1, CD207, CD22, CD226, CD244, CD247, CD274, CD28, CD300A, CD300LB, CD300LF, CD33, CD36, CD37, CD3D, CD3E, CD3G, CD4, CD40LG, CD47, CD48, CD5, CD52, CD53, CD55, CD6, CD69, CD7, CD70, CD74, CD79A, CD79B, CD80, CD84, CD86, CD8A, CD8B, CD96, CDC42EP3, CDC42EP5, CDH11, CDH15, CDH20, CDH22, CDH3, CDH4, CDHR1, CDK5RAP2, CDKN2A, CDKN2B, CDKN2D, CDNF, CDO1, CDT1, CEACAM4, CEBPD, CELF4, CEMIP, CENPW, CERS1, CES3, CETP, CFAP99, CFB, CFH, CFI, CGAS, CGNL1, CGREF1, CH25H, CHAF1B, CHD5, CHGA, CHGB, CHI3L1, CHI3L2, CHRDL2, CHRFAM7A, CHRM3, CHRNA1, CHRNA3, CHRNA6, CHRNA7, CHST2, CHST9, CIBAR2, CIITA, CILP2, CIMIP2A, CITED1, CITED4, CKB, CKMT1A, CKMT2, CKS2, CLCF1, CLCNKA, CLDN10, CLDN11, CLDN2, CLDN4, CLDN8, CLEC10A, CLEC12A, CLEC18C, CLEC2B, CLEC2D, CLEC5A, CLEC7A, CLIP3, CLN5, CLU, CMKLR1, CMKLR2, CMTM3, CNIH2, CNKSR2, CNR1, CNTN1, CNTNAP3, COL10A1, COL11A1, COL12A1, COL1A1, COL1A2, COL22A1, COL24A1, COL25A1, COL3A1, COL5A1, COL5A2, COL6A3, COL6A5, COL7A1, COL8A1, COL8A2, COL9A3, COLEC11, COLEC12, COMP, CORIN, CORO1A, CORO2A, COXFA4L3, CPA3, CPNE4, CPNE7, CPT1C, CR1, CRABP1, CRACD, CREB5, CRIPTO, CRISPLD2, CRTAC1, CRTAM, CRYBG2, CRYGN, CSF1, CSF1R, CSF2, CSF2RA, CSF2RB, CSGALNACT2, CSPG4, CST1, CST2, CST6, CST7, CSTA, CTH, CTHRC1, CTLA4, CTSC, CTSD, CTSH, CTSK, CTSS, CTSW, CTXN1, CXCL1, CXCL10, CXCL11, CXCL14, CXCL16, CXCL17, CXCL2, CXCL3, CXCL8, CXCL9, CXCR3, CXCR4, CXCR6, CYBB, CYP17A1, CYP1B1, CYP21A2, CYP26A1, CYP26B1, CYP2C8, CYP2S1, CYP46A1, CYP4B1, CYP4F12, CYP4F22, CYSLTR2, CYSRT1, CYTH4, CYTIP, DAPP1, DAW1, DCC, DCHS2, DCLK1, DCLK3, DCSTAMP, DCXR, DDIAS, DEF6, DEFB124, DEPDC7, DEPP1, DGAT2, DGKA, DHDH, DHRS3, DHRS9, DIO1, DIRAS1, DKK2, DLGAP1, DLGAP5, DLX4, DMBX1, DMD, DMRT3, DNAJC5B, DNASE1L3, DNM1, DOC2A, DOCK2, DOK2, DOK3, DOK7, DPEP1, DRAM1, DRAXIN, DRICH1, DRP2, DSC3, DTHD1, DTX4, DUOXA2, DUSP15, DUSP2, DUSP4, DUSP5, DUSP6, DYNC1I1, DZIP1, EAF2, EBF4, EBI3, EDNRB, EEF1A2, EEF1AKMT4, EFCAB8, EFHD1, EGF, EGLN3, EGR1, EGR2, EGR3, EHBP1L1, EIF4EBP1, ELANE, ELAVL4, ELF3, ELF4, ELFN2, EMILIN1, EMILIN3, EMP3, EMX1, EN2, ENDOD1, ENPEP, ENPP2, ENPP3, ENTPD2, ENTREP2, EOMES, EPHA10, EPHB3, EPHX1, EPHX3, EPOP, EPPK1, EPSTI1, EPYC, ERBB3, ERCC6L, EREG, ERFL, ERICH2, ERICH3, ESAM, ESPN, ETHE1, ETNK2, ETNPPL, ETV7, EVA1A, EVI2A, EVI2B, EXOC3L2, EYA4, F13A1, F2RL2, FA2H, FAAH, FABP3, FABP4, FAM111B, FAM131B, FAM167A, FAM171B, FAM178B, FAM20A, FAM20C, FAM240C, FAM24B, FAM43A, FAM43B, FAM78A, FAM89B, FAP, FAS, FASLG, FAXC, FBLN2, FBXO10, FBXO2, FCER1A, FCER1G, FCGBP, FCGR1A, FCGR2A, FCGR2B, FCGR2C, FCGR3A, FCHO1, FCMR, FCRL3, FCRL4, FCRL5, FCRL6, FERMT3, FFAR1, FFAR3, FFAR4, FGF10, FGF12, FGF17, FGF18, FGF2, FGF20, FGF9, FGFBP1, FGL2, FHL1, FHL3, FHOD3, FIBCD1, FIGNL2, FKBP2, FKBP4, FLNA, FLT1, FLT3, FLT4, FMNL1, FN1, FNDC11, FOLR2, FOSL1, FOXA3, FOXD4L1, FOXP3, FOXQ1, FPGT-TNNI3K, FPR1, FPR3, FREM2, FRK, FRMD5, FRMD6, FRMPD2, FSD1, FSD2, FST, FSTL3, FTL, FUOM, FUT3, FXYD5, FXYD6, FYB1, FZD10, FZD7, FZD9, G0S2, GABRA2, GABRB2, GABRG1, GADD45A, GAL3ST1, GAL3ST3, GAL3ST4, GALE, GALNT14, GALNT17, GALNT5, GALNT7, GAP43, GAPT, GAS2L3, GATA3, GATA5, GBP1, GBP2, GBP5, GCNT4, GCNT7, GCSH, GDF15, GFI1, GFPT2, GGCT, GGH, GGT6, GGTA1, GGTLC1, GINS1, GIPC3, GJA3, GJB1, GJB3, GJB4, GJB6, GLDC, GLDN, GLI2, GLIPR1, GLIPR2, GLP2R, GLRB, GNA14, GNA15, GNAI1, GNAO1, GNAS, GNAZ, GOLGA8J, GOLGA8N, GOLGA8Q, GOLGA8R, GPAM, GPAT3, GPIHBP1, GPNMB, GPR142, GPR150, GPR153, GPR155, GPR162, GPR171, GPR174, GPR18, GPR183, GPR25, GPR34, GPR55, GPR61, GPR65, GPR68, GPR82, GPR84, GPSM3, GPT, GPX3, GRAMD1B, GRAP2, GRB10, GRB14, GRB7, GRHL3, GRIK2, GRIN2A, GRK1, GRM2, GRM4, GRP, GSDMA, GSTM3, GTSE1, GTSF1, GYPE, GZMA, GZMH, GZMK, GZMM, H1-2, H2AC25, H2BC15, H3C1, H3C10, H3C8, H4C5, H4C8, HACD1, HAPLN2, HAPLN3, HAS1, HAS2, HAVCR2, HBEGF, HCAR1, HCAR2, HCFC1R1, HCK, HCLS1, HCN4, HDAC9, HES1, HES2, HESX1, HFE, HGD, HHATL, HHIPL2, HIBADH, HIGD1B, HJURP, HK3, HLA-A, HLA-B, HLA-C, HLA-DMA, HLA-DOA, HLA-DOB, HLA-DPA1, HLA-DPB1, HLA-DQA1, HLA-DQB1, HLA-DQB2, HLA-DRA, HLA-DRB1, HLA-DRB5, HLA-F, HLA-G, HMCN1, HMGA1, HMGA2, HMMR, HMOX1, HOXA13, HOXB7, HOXD1, HOXD9, HPCAL4, HPGDS, HPSE, HPSE2, HRH1, HROB, HS3ST3A1, HS3ST6, HSD11B1, HSD17B6, HSD3B7, HSF4, HSH2D, HSPA6, HTR7, HTRA4, ICAM1, ICAM3, ICAM5, ICOS, ID1, IDS, IER3, IER5L, IFI16, IFI27L2, IFI30, IFIT2, IFIT3, IFIT5, IFNE, IFNG, IFTAP, IGDCC3, IGDCC4, IGF1, IGF2, IGFBP5, IGFBP6, IGFL2, IGFL4, IGLL5, IGSF21, IGSF6, IKZF1, IKZF3, IL10RA, IL12B, IL12RB1, IL16, IL17RD, IL18, IL1A, IL1B, IL1RAP, IL1RN, IL21, IL21R, IL22RA1, IL22RA2, IL2RA, IL2RB, IL2RG, IL32, IL33R, IL36RN, IL4I1, IL6, IL6R, IL7, IL7R, INAVA, INHA, INHBA, INHBB, INMT, INO80B, INPP5D, INPP5J, INSL3, INSRR, IQGAP2, IQGAP3, IRF1, IRF4, IRF5, IRF8, IRX6, ISG15, ISL2, ITGA10, ITGA11, ITGA2, ITGA3, ITGA4, ITGAL, ITGAM, ITGAX, ITGB2, ITGB4, ITGB7, ITGB8, ITGBL1, ITK, IVL, JAK3, JAKMIP2, JAML, JCHAIN, JPH3, JPH4, JPT1, JSRP1, JUNB, JUND, KANK4, KATNAL2, KBTBD8, KCNAB1, KCNAB2, KCND2, KCNE1, KCNE3, KCNE5, KCNH2, KCNJ2, KCNJ5, KCNJ6, KCNK15, KCNK16, KCNK17, KCNK3, KCNK6, KCNMA1, KCNN4, KCNQ1, KCNQ3, KCP, KCTD12, KCTD17, KIAA1614, KIF12, KIF18B, KIF1A, KIF21B, KIF23, KISS1R, KLC3, KLF16, KLF4, KLF6, KLHL13, KLHL31, KLHL6, KLK10, KLK11, KLK12, KLK13, KLK5, KLK6, KLK7, KLRB1, KLRC1, KMO, KNTC1, KREMEN2, KRT15, KRT17, KRT19, KRT5, KRT80, KRT85, KYNU, LAD1, LAG3, LAGE3, LAIR1, LAIR2, LAMB3, LAMB4, LAMP3, LAMP5, LAPTM5, LAT2, LAX1, LCK, LCN2, LCP1, LCP2, LDHD, LDLR, LEF1, LEMD1, LENG9, LEPR, LGALS2, LGALS3, LGALS9, LGI3, LGR5, LILRA2, LILRA6, LILRB1, LILRB2, LILRB3, LILRB4, LIMD2, LINGO3, LLGL1, LMNTD1, LOC102724971, LONRF2, LOX, LOXHD1, LOXL1, LOXL4, LPAR5, LRFN5, LRG1, LRP1, LRRC15, LRRC25, LRRC52, LRRIQ3, LRRN4, LRRN4CL, LSAMP, LSP1, LST1, LTA, LTB, LTBP1, LUM, LURAP1L, LY6E, LY6G6C, LY86, LY9, LY96, LYN, LYNX1, LYPD1, LYPD5, LYZ, MAB21L2, MAB21L4, MACC1, MACIR, MAD2L2, MAFF, MAGI3, MAMLD1, MAN1A1, MAOB, MAP2, MAP3K14, MAP4K1, MAPDA, MAPT, MARCO, MATK, MATN3, MB, MBOAT2, MCCC2, MCEMP1, MCF2L2, MCOLN2, MCUB, MDK, MEDAG, MEI1, MELK, MET, MFAP2, MFGE8, MFSD2B, MGAT3, MGAT4B, MICAL1, MICAL2, MID1, MILR1, MIOX, MISP, MKI67, MMEL1, MMP1, MMP11, MMP12, MMP13, MMP14, MMP15, MMP2, MMP25, MMP7, MMP9, MNDA, MOXD1, MPEG1, MPZL2, MRC1, MROH6, MROH7, MRPL14, MS4A4A, MS4A6A, MS4A7, MSC, MSI1, MSR1, MSTN, MT1E, MT1F, MT1G, MT1H, MT1HL1, MT1M, MT1X, MTMR11, MTUS2, MUC1, MUC16, MUC21, MUC3A, MVP, MXRA8, MYBL2, MYBPC2, MYBPC3, MYBPH, MYC, MYO18B, MYO1F, MYO1G, MYO7A, MYT1, MZB1, NAB2, NABP1, NACAD, NALF2, NANOS3, NAT16, NBL1, NCAM1, NCAM2, NCCRP1, NCF1, NCF2, NCF4, NCKAP1L, NCOR2, NECTIN4, NEFM, NEK2, NELL2, NEU4, NEURL3, NEXMIF, NFE2L3, NFKB2, NFKBIE, NGEF, NGFR, NHLRC4, NHSL2, NIBAN1, NICOL1, NINJ2, NKD1, NKD2, NKG7, NKX3-2, NLRC5, NLRP12, NLRP3, NLRP4, NLRP7, NMNAT2, NMU, NNMT, NOD1, NOD2, NOG, NOSTRIN, NOTCH4, NOX4, NOX5, NPIPB6, NPPC, NPR3, NPTX1, NPTX2, NPTXR, NPW, NR1H3, NR4A3, NRIP1, NRP2, NSG1, NTNG2, NTRK1, NUDT1, NUDT11, NUDT2, NUP210L, NWD2, NXN, OASL, OCIAD2, ODAD3, OLFML3, OLR1, OMD, ONECUT2, OPLAH, OR13A1, OR2I1, OR2T33, OR2T8, OR4D6, OR7C1, OSCAR, OSM, OSMR, OTOS, P2RX1, P2RX3, P2RX5, P2RX7, P2RY10, P2RY12, P2RY13, P2RY6, P3H3, PACSIN1, PAFAH1B3, PAG1, PALM, PAPPA, PAQR5, PAQR6, PARVG, PASK, PAX5, PCBP3, PCCA, PCDH9, PCDHA13, PCDHA4, PCDHAC1, PCDHAC2, PCDHB2, PCED1B, PCOLCE, PCSK1N, PDCD1, PDCD1LG2, PDE5A, PDE7B, PDE8B, PDGFRA, PDIA4, PDIA5, PDK1, PDLIM4, PDPN, PDZRN3, PDZRN4, PEBP4, PELI1, PERP, PFKFB2, PFKFB3, PGCKA1, PGF, PGR, PHF19, PHF24, PHLDA2, PHYHIP, PI15, PIANP, PIGZ, PIK3CD, PIK3CG, PIK3R3, PIK3R5, PIK3R6, PILRA, PIM1, PIM2, PIP, PIPOX, PITX3, PIWIL1, PKIB, PKMYT1, PKP1, PKP2, PLA2G2A, PLA2G2D, PLA2G2E, PLA2G5, PLAAT4, PLAC8, PLAG1, PLAT, PLAU, PLAUR, PLBD1, PLCB2, PLCB4, PLCD3, PLCD4, PLCE1, PLD4, PLEK, PLEKHA4, PLEKHA6, PLEKHF1, PLEKHN1, PLEKHO1, PLK3, PLP2, PLPP2, PLPP4, PLPPR3, PLTP, PLVAP, PLXDC1, PLXNA3, PLXNC1, PM20D1, PMAIP1, PNOC, PNP, PNPLA5, PODNL1, POF1B, POPDC3, POU2AF1, POU2F2, POU2F3, POU3F1, PPARG, PPEF1, PPFIA2, PPFIA4, PPIF, PPL, PPM1L, PPM1N, PPP1R15A, PPP1R18, PPP1R1B, PPP2R2C, PRAM1, PRDM8, PRICKLE1, PROC, PROCA1, PROS1, PRR15, PRR15L, PRR18, PRR36, PRRX1, PRRX2, PRSS2, PRSS21, PRSS22, PRSS23, PRTN3, PRUNE2, PSAT1, PSG1, PSG8, PSMB10, PSMB8, PSMB9, PSTPIP1, PSTPIP2, PTAFR, PTCHD1, PTCRA, PTGER1, PTGER3, PTGER4, PTGES, PTGS1, PTGS2, PTK2B, PTP4A3, PTPN22, PTPN4, PTPN7, PTPRC, PTPRE, PTPRF, PTPRN, PTPRO, PTPRR, PTPRT, PTPRU, PXMP4, PXYLP1, PYCARD, PYGM, PYHIN1, QPCT, QRFPR, QRICH2, QSOX1, RAB11FIP1, RAB27A, RAB32, RAB39A, RAB3C, RAB42, RAB6B, RAC2, RAC3, RAG1, RAMP1, RARRES1, RARRES2, RASAL3, RASD2, RASGEF1A, RASGRF1, RASGRP1, RASGRP4, RASSF10, RASSF2, RASSF5, RBBP8NL, RBM20, RBM44, RBM46, RBP4, RBP7, RBPMS2, RCN3, RDH5, REC8, REEP2, RELB, RELT, REN, RENBP, REPS2, RET, RETSAT, RFLNA, RFX8, RGCC, RGL4, RGS1, RGS10, RGS18, RGS2, RGS4, RGS5, RHBDL3, RHOG, RHOH, RIMS2, RIN1, RIOX2, RIPOR2, RIPOR3, RMI2, RNASE6, RND2, RND3, RNF157, RNF183, RNF212, RNF224, ROR1, RORB, RPL39L, RPS6KL1, RRAS, RRM2, RSAD2, RSPO1, RSPO4, RTKN2, RTL3, RTN2, RTP4, RTP5, RUBCNL, RUFY4, RUNX1, RUNX2, RUNX3, RXRG, RYR1, S100A10, S100A11, S100A2, S100A3, S100A4, S100A6, S100A9, S100B, S1PR2, S1PR4, SAA1, SAMD3, SAMD4A, SAMD9, SAMD9L, SAMHD1, SAMSN1, SARDH, SASH3, SBSN, SCD, SCEL, SCG2, SCG5, SCGB2A1, SCIMP, SCIN, SCML4, SCN1B, SCN4A, SCN4B, SCN5A, SCN8A, SCN9A, SCO2, SCTR, SCUBE1, SCUBE3, SDC3, SDC4, SDK1, SDR16C5, SEC14L2, SECTM1, SEL1L3, SELL, SELPLG, SEMA3C, SEMA7A, SEPTIN1, SEPTIN3, SEPTIN6, SERPINA1, SERPINB8, SERPINB9, SERPINE1, SERPINE2, SERPINF1, SERPINF2, SERPING1, SERTM1, SERTM2, SEZ6L, SEZ6L2, SFN, SFRP1, SFRP2, SFRP4, SFTPB, SFTPC, SFXN2, SFXN3, SGMS2, SH2D1A, SH2D2A, SH2D4B, SH3BGRL3, SH3BP1, SH3GL2, SH3RF2, SHCBP1, SHF, SHISA9, SHISAL1, SHISAL2A, SHROOM4, SIDT1, SIGLEC10, SIGLEC12, SIGLEC15, SIGLEC6, SIGLEC7, SIGLEC9, SIRPA, SIRPB1, SIRPB2, SIRPG, SIT1, SKAP1, SLA2, SLAMF1, SLAMF6, SLAMF7, SLAMF8, SLC10A4, SLC11A1, SLC12A3, SLC14A1, SLC15A1, SLC15A2, SLC15A3, SLC16A10, SLC17A9, SLC18A3, SLC19A1, SLC1A2, SLC1A3, SLC1A5, SLC20A1, SLC22A31, SLC24A2, SLC25A15, SLC25A20, SLC25A29, SLC25A47, SLC26A9, SLC27A4, SLC27A6, SLC29A4, SLC2A13, SLC2A3, SLC2A4, SLC2A5, SLC2A6, SLC30A3, SLC34A2, SLC35F2, SLC37A2, SLC43A1, SLC44A5, SLC45A3, SLC46A2, SLC4A5, SLC52A1, SLC5A7, SLC6A1, SLC6A14, SLC6A20, SLC6A4, SLC6A6, SLC7A11, SLC7A4, SLC7A7, SLCO2A1, SLCO2B1, SLCO4A1, SLCO5A1, SLFN12L, SLIT2, SLITRK6, SLPI, SMIM24, SMIM29, SMTNL1, SNAP25, SNCAIP, SNTA1, SNX10, SNX20, SNX22, SNX8, SOAT2, SOD3, SORCS2, SORL1, SOWAHA, SOWAHD, SOX11, SOX3, SOX4, SP110, SP140, SPAAR, SPAG4, SPAG5, SPATA4, SPHK1, SPI1, SPINK2, SPINT1, SPMIP1, SPN, SPNS3, SPOCD1, SPOCK2, SPON1, SPP1, SPRED3, SPSB1, SPTBN2, SPX, SQOR, SRCIN1, SRPX2, SSC5D, SSTR3, SSX2, ST3GAL6, ST6GALNAC5, ST8SIA4, STAC, STAC3, STAMBPL1, STAP1, STAT1, STAT4, STC1, STC2, STEAP1, STEAP3, STK17A, STK17B, STK26, STMN1, STMN2, STRA6, STX1B, SUGCT, SULF1, SULT1A2, SUSD3, SUSD4, SYCE1L, SYCP3, SYN1, SYNDIG1L, SYNGR1, SYNGR3, SYPL2, SYT1, SYT11, SYT12, SYT4, SYT6, SYT7, SYTL1, SYTL3, TACSTD2, TAGAP, TAGLN3, TAL1, TAP1, TAS1R3, TASL, TBC1D2, TBXAS1, TBXT, TCAF2, TCF7, TCF7L1, TCFL5, TCHH, TCIM, TECTB, TEDDM1, TEKT4, TFAP2C, TFEC, TFPI2, TFPT, TGFA, TGFB1, TGFB2, TGFB3, TGFBI, TGFBR1, TGFBR3L, TGM1, TGM2, THBS1, THBS2, THEM5, THEMIS, THEMIS2, THOC6, THSD7B, THSD8, TIAM2, TIFAB, TIGIT, TIMP1, TIMP4, TINCR, TIPARP, TIPE2, TLR1, TLR10, TLR6, TLR7, TLR8, TM4SF1, TM4SF4, TMC6, TMC8, TMEFF2, TMEM100, TMEM116, TMEM121B, TMEM132E, TMEM150B, TMEM156, TMEM158, TMEM163, TMEM176A, TMEM176B, TMEM178B, TMEM200A, TMEM236, TMEM255A, TMEM38A, TMEM43, TMEM52B, TMEM63C, TMEM79, TMEM88, TMEM92, TMEM98, TMPRSS11E, TMPRSS4, TMPRSS6, TMSB10, TMSB4X, TMT1B, TMTC1, TNC, TNF, TNFAIP3, TNFAIP6, TNFRSF10A, TNFRSF12A, TNFRSF17, TNFRSF18, TNFRSF1B, TNFRSF21, TNFRSF4, TNFRSF9, TNFSF11, TNFSF13B, TNFSF14, TNFSF18, TNFSF4, TNFSF8, TNFSF9, TNN, TNNI2, TNS4, TOP6BL, TP63, TPSAB1, TPSB2, TPSD1, TPTE2, TRAF3IP3, TRAT1, TREH, TREM1, TREM2, TRHDE, TRIM14, TRIM46, TRIM47, TRIM58, TRIM59, TRIM73, TRPC5, TRPC6, TRPM2, TRPM6, TRPV6, TSC22D1, TSGA10IP, TSPAN18, TSPAN32, TTC24, TTC34, TTC39C, TTC9B, TTLL10, TTYH2, TUBA1A, TUBA4A, TUBB3, TUBB6, TUBB8, TWF2, TWIST1, TXLNB, TXNDC5, TYMP, TYRO3, TYROBP, UBASH3A, UBE2C, UBE2L6, UBE2T, UCHL1, UGCG, UGT8, UHRF1, UNC13D, UNC5B, UNC5CL, UPK3B, UPP1, VAMP8, VASH2, VASN, VAV1, VAV3, VCAM1, VCAN, VEGFA, VENTX, VGLL1, VIPR1, VLDLR, VMO1, VMP1, VNN1, VSIG1, VSIG4, VSNL1, VTCN1, VWF, WAS, WDFY4, WDR76, WFIKKN1, WFS1, WIPF1, WNT10A, WNT2, WNT4, WNT5B, WT1, WTIP, XCL1, XCL2, XCR1, XG, XK, XKR4, XKRX, XPNPEP2, YBX2, YPEL4, ZAP70, ZBP1, ZC3H12A, ZC3H12D, ZFP36, ZFP36L1, ZMYND15, ZNF100, ZNF267, ZNF365, ZNF385B, ZNF385D, ZNF430, ZNF469, ZNF536, ZNF683, ZNF714, ZNF730, ZNF831, ZNRF2, ZSCAN4
Column: Table_1.XLSX-Differentiated_expressed_genes-gene
Caption: antibody was performed on eight PTC and four BTN samples from 12 Chinese females (**Supplementary Data**)  Click here for additional data file

Paper: PMC8226268
